Paper: PMC12873423
Gene lists read by software from the paper's tables and supplementary files (Rummagene). Names were converted to human gene symbols, whatever the organism studied; row order is not kept.

Column: 42003_2025_9440_MOESM3_ESM.xlsx-154DMRs-Unnamed_3; 42003_2025_9440_MOESM3_ESM.xlsx-154DMRs-Unnamed_6; 42003_2025_9440_MOESM3_ESM.xlsx-154DMRs-Unnamed_9
Genes (116): CYP1A1, KCNJ2, MYT1L, GREB1L, FUT9, DAPK1, ZNF74, DTX2, GPR107, RASA4, ASGR2, GAS6, SLC45A4, CLDN23, ATG4B, TFCP2L1, MC1R, POFUT1, DIP2C, DDX4, FCGR1A, GATD1, COBLL1, COL5A1, SMAD3, CBFA2T3, BRINP3, BAZ1A, MAP2K3, SGSM2, DENND3, ISLR, FAAP20, AHRR, EPS8L1, GBE1, RNH1, IQCE, KCNQ1, TTBK2, CTRB2, ELF5, MRC2, ELFN1, CYFIP1, NOTCH1, FAT1, ATP9B, NUDT16L1, NCLN, CAMK1D, LSP1, PROM2, UCK2, DNAAF5, ARFGEF1, NPHP4, FAM20C, KCNF1, SLC9A1, CD7, INTS1, EIF4E3, HHIPL2, ERICH1, PACS2, SCART1, OTOF, GNAQ, GMPR, COPS3, JAKMIP3, CYP2B6, RAD54L2, RNF168, IGF2BP2, MUC6, ANKRD9, NOD1, RPH3AL, PCGF3, TAF2, PLXNB2, OBSCN, METRNL, AGMO, ANAPC2, DEFB132, PRDM7, NKAIN3, MICAL1, THBS2, PRMT6, LRPAP1, CERS4, VPS45, LBX2, LRTM2, SLC27A2, SLC24A1, CDH9, PCLO, ERGIC1, CYP2W1, TBC1D3C, MAD1L1, SDCCAG8, ASGR1, RREB1, SBNO2, PLOD2, DHX37, RPTOR, GET4, MCF2L, RGS12
